Paper: PMC12339124
Source: Rummagene, which extracts columns of genes from supplementary tables. Genes are given as human symbols even where the study used another organism, and not in the table's order.

Column: ad-16-5-2641.nxml-Table_2-Protein
Genes (19): ACADVL, ACAT1, ACSL3, ACSL4, ALDOC, CS, GAPDH, HSPD1, KLK15, MDH2, OPA1, PDP1, PINK1, PRDX2, SOD1, SOD2, TWIST1, VDAC1, VDAC2
